Paper: PMC12270659
Source: Rummagene, which extracts columns of genes from supplementary tables. Genes are given as human symbols even where the study used another organism, and not in the table's order.

Column: mmc2.xlsx-Secretome_before_imputation-T_Genes; mmc3.xlsx-Secretome_after_imputation-T_Genes
Genes (1347): A1BG, A2M, AASDHPPT, ABHD14A, ABHD14B, ABRACL, ACAT2, ACHE, ACLY, ACO1, ACO2, ACOT7, ACP1, ACTA1, ACTG1, ACTL6A, ACTN1, ACTN4, ACTR2, ADAM10, ADAMTS7, ADAMTSL4, ADARB1, ADGRB3, ADGRG1, ADGRL1, ADGRL2, ADGRL3, ADH5, ADPRS, AEBP1, AFM, AFP, AGPAT3, AGRN, AHCY, AHNAK, AIMP2, AK2, AKR1B1, ALAD, ALB, ALDH7A1, ALDH9A1, ALDOA, ALDOB, ALDOC, ALK, ALOX12B, ALOXE3, ALYREF, AMPD2, ANGPTL3, ANP32A, ANP32B, ANP32E, ANXA1, ANXA2, ANXA5, ANXA6, ANXA7, AP1G1, AP1S1, AP2A1, AP2B1, AP2M1, APEH, APEX1, API5, APLP1, APLP2, APOA1, APOA2, APOB, APOC1, APOC3, APOE, APOH, APOM, APP, ARCN1, ARF5, ARFGAP1, ARG1, ARHGDIA, ARL3, ARPC1A, ARPC2, ARPC4, ARPC5, ARPC5L, ASAH1, ASL, ASPRV1, ASRGL1, ATIC, ATOX1, ATP1B3, ATP2A2, ATP5F1A, ATP5F1B, ATP5F1D, ATP5PO, ATP6AP1, ATP6AP2, ATP6V1E1, ATRN, AZGP1, B2M, B3GALNT1, B3GALT6, B3GAT1, B4GALNT1, B4GALNT4, B4GALT1, B4GALT3, B4GAT1, BANF1, BASP1, BCAT1, BCHE, BCLAF1, BGN, BKGD, BLMH, BLVRA, BLVRB, BMP1, BPIFA1, BTBD17, BTD, BUB3, BZW1, C1QBP, C1R, C2, C3, C4A, C9, CA11, CAB39, CACHD1, CACNA2D1, CAD, CADM1, CADM3, CADM4, CALML3, CALML5, CALR, CALU, CAND1, CAND2, CANT1, CANX, CAP1, CAPN1, CAPRIN1, CAPZA1, CAPZA2, CAPZB, CARHSP1, CARS1, CASP14, CASP3, CAT, CBR1, CBX3, CCAR2, CCDC124, CCT2, CCT3, CCT4, CCT5, CCT6A, CCT7, CCT8, CD109, CD44, CD81, CDC42, CDC5L, CDC73, CDH11, CDH13, CDH2, CDH4, CDH6, CDSN, CELF1, CELSR2, CENPV, CES1, CFB, CFD, CFH, CFI, CFL1, CHD4, CHGA, CHGB, CHID1, CHL1, CHMP1B, CHRDL1, CHST1, CHST10, CHST14, CHST3, CHST6, CIRBP, CKAP5, CKB, CKM, CLEC11A, CLEC3B, CLIC1, CLIC4, CLSTN1, CLSTN2, CLSTN3, CLTC, CLU, CMBL, CMPK1, CNDP2, CNN3, CNTFR, CNTN1, CNTN2, CNTN4, CNTNAP2, CNTNAP5, COCH, COL11A1, COL12A1, COL1A1, COL1A2, COL21A1, COL2A1, COL3A1, COL4A2, COL5A1, COL6A1, COL6A2, COL6A3, COL9A1, COMP, COPS3, COPS5, CORO1B, CORO1C, CP, CPA4, CPB2, CPE, CPN1, CPNE3, CPPED1, CPQ, CPSF7, CPXM1, CRABP1, CRABP2, CRB2, CRK, CRKL, CRMP1, CRTAP, CS, CSNK2A1, CST3, CSTA, CSTB, CTNNB1, CTNNBL1, CTNND1, CTPS1, CTSA, CTSB, CTSC, CTSD, CTSV, CTTN, CUL3, CUTA, CYB5R3, CYCS, CYRIB, CZIB, DAG1, DARS1, DBH, DBI, DBN1, DCC, DCD, DCHS1, DCLK1, DCTN2, DCTPP1, DCX, DCXR, DDAH1, DDAH2, DDB1, DDOST, DDR1, DDT, DDX1, DDX17, DDX39B, DDX42, DDX46, DDX5, DDX6, DHX15, DHX9, DIP2B, DKK3, DLD, DLG5, DNAAF2, DNAH8, DNAJB11, DNAJC8, DNAJC9, DNM1L, DNPH1, DPP3, DPY30, DPYSL2, DPYSL3, DPYSL4, DPYSL5, DRAXIN, DSC1, DSC3, DSG1, DSG2, DSP, DSTN, DUT, DYNC1H1, DYNC1I2, EBP, ECI1, ECM1, EEF1A2, EEF1B2, EEF1D, EEF1E1, EEF1G, EEF2, EFEMP1, EFHD2, EFNB1, EFNB2, EFTUD2, EHD1, EIF3C, EIF3G, EIF3L, EIF4A1, EIF4A3, EIF4E, EIF4G2, EIF4H, EIF5A, EIF6, ELANE, ELAVL1, ELN, ENO1, ENO2, ENO3, ENOPH1, ENPP2, ENY2, EPHA4, EPHA5, EPHB1, EPHB2, EPN2, EPS15L1, ERAP1, ERH, ERP29, ESD, ESYT1, ETF1, ETFA, EWSR1, EXT1, EXT2, EXTL2, EZR, F10, F2, F5, F7, FABP3, FABP5, FABP7, FAM20C, FAM3C, FAP, FARSA, FARSB, FASN, FAT3, FAT4, FAU, FBL, FBLN1, FBN2, FCGR3A, FDPS, FEN1, FGB, FGFBP3, FH, FIS1, FJX1, FKBP1A, FKBP3, FKBP4, FLG, FLG2, FLNA, FLNB, FLOT1, FLRT3, FMOD, FN1, FRMPD1, FRZB, FSCN1, FSTL1, FSTL4, FSTL5, FTO, FUBP1, FUBP3, FUCA1, FUS, FUT9, FZD2, G3BP1, GAA, GABARAPL2, GALK1, GALNS, GALNT16, GALNT2, GALNT7, GANAB, GAP43, GAPDH, GARS1, GART, GAS1, GBA1, GBA3, GC, GCA, GCC2, GDF11, GDI1, GDI2, GET3, GGCT, GGH, GLB1, GLCE, GLG1, GLO1, GLOD4, GLRX3, GLTP, GM2A, GMFB, GMPS, GNAO1, GNPDA1, GNRH1, GNS, GOLM1, GOT1, GOT2, GPC1, GPC2, GPC4, GPC6, GPI, GPM6A, GPX3, GRB2, GSDMA, GSN, GSPT2, GSR, GSS, GSTA4, GSTM2, GSTO1, GSTP1, GUCY1B1, H1-0, H1-10, H1-4, H1-5, H2AC21, H2BC26, H3-7, H4C1, HACD3, HADH, HAL, HBA1, HBB, HBD, HDGF, HDGFL3, HDHD2, HEXA, HGFAC, HIBCH, HK1, HMGA1, HMGA2, HMGB1, HMGB2, HMGB3, HMGCS1, HNRNPA0, HNRNPA1, HNRNPA2B1, HNRNPA3, HNRNPAB, HNRNPC, HNRNPD, HNRNPDL, HNRNPF, HNRNPH3, HNRNPK, HNRNPL, HNRNPM, HNRNPR, HNRNPU, HNRNPUL1, HP, HPRT1, HPX, HRG, HRNR, HS6ST1, HS6ST2, HSD17B4, HSP90AA1, HSP90AB1, HSP90B1, HSPA13, HSPA1L, HSPA4, HSPA5, HSPA8, HSPA9, HSPB1, HSPD1, HSPE1, HSPG2, HTRA1, HUWE1, HYOU1, ICOSLG, IDE, IDH1, IDH2, IGDCC3, IGF2, IGF2BP1, IGF2R, IGFALS, IGFBP2, IGFBP3, IGFBP4, IGFBP5, IGFBP7, IGFBPL1, IGSF3, IL1RAP, IL6ST, ILF2, ILF3, IMMT, IMPA1, IMPDH2, INS, INTS4, IPO5, IRGQ, ISLR2, ISOC1, ISYNA1, ITGA6, ITIH1, ITIH2, ITIH3, ITIH4, ITM2B, JPT1, JPT2, JUP, KCTD12, KHSRP, KIDINS220, KIF2A, KLC1, KLK6, KLKB1, KNG1, KPLCE, KPNA3, KPNA4, KPNB1, KPRP, KRT1, KRT10, KRT13, KRT14, KRT16, KRT17, KRT19, KRT2, KRT23, KRT3, KRT4, KRT5, KRT6A, KRT6B, KRT71, KRT77, KRT78, KRT80, KRT9, KTN1, L1CAM, LAMA1, LAMA2, LAMA4, LAMB1, LAMB2, LAMC1, LAMP2, LAMTOR3, LAP3, LASP1, LCAT, LCP1, LDHA, LDHB, LDLR, LFNG, LGALS3BP, LGALS7, LGMN, LIG3, LINGO1, LMAN2, LMNA, LMNB1, LMNB2, LOXL3, LPL, LRCH3, LRP1, LRPPRC, LRRC40, LRRC47, LRRC4B, LRRC57, LRRC59, LSAMP, LSM2, LSM3, LSM4, LSM5, LSM8, LTA4H, LTBP4, LTF, LUC7L2, LUM, LYPLA1, LYZ, MACF1, MACROH2A1, MACROH2A2, MAN1A2, MAN2A1, MAN2A2, MAN2B1, MANF, MAP1B, MAP1LC3A, MAP2, MAP2K1, MAPK1, MAPRE1, MARCKS, MASP1, MAT2A, MATR3, MBTPS1, MCM2, MCM3, MCM4, MCM5, MCM6, MDH1, MDH2, MDK, ME1, MEAK7, MEGF8, METRNL, MFGE8, MGAM2, MGAT1, MGAT2, MGAT4C, MGAT5, MIF, MINPP1, MMP15, MMP2, MMUT, MOXD1, MPDU1, MPST, MRC2, MSH6, MSN, MST1, MT-CO2, MTAP, MTHFD1, MTPN, MUCL1, MYEF2, MYH10, MYH9, MYL6, NACA, NAIP, NAP1L1, NAP1L4, NARS1, NASP, NAXE, NCAM1, NCAM2, NCAN, NCCRP1, NDST1, NDUFB10, NDUFV2, NECTIN1, NEDD8, NEGR1, NELL1, NELL2, NEO1, NES, NEU1, NFASC, NICOL1, NID1, NIF3L1, NIT2, NLGN2, NLGN3, NME1, NME2, NONO, NPC2, NPEPPS, NPLOC4, NPM1, NPY, NRCAM, NRP1, NRP2, NRXN1, NRXN2, NRXN3, NSFL1C, NUCB1, NUCB2, NUCKS1, NUCLEOLIN, NUDT16, NUDT21, NUDT5, NUMA1, NUP62, NUTF2, OAF, OGN, OLA1, OLFM1, OLFM2, OLFML3, OTUB1, OXSR1, P4HB, PA2G4, PABPC1, PAFAH1B1, PAFAH1B2, PAFAH1B3, PAICS, PAK1, PALM, PAM, PAPPA2, PARK7, PARP1, PCBP1, PCBP2, PCDH12, PCDH19, PCDH20, PCDHB2, PCDHGB6, PCDHGC3, PCMT1, PCNA, PCNP, PCSK1, PCSK1N, PCSK2, PCSK9, PCYOX1, PDCD5, PDCD6, PDCD6IP, PDE10A, PDE6D, PDGFC, PDGFD, PDHB, PDIA3, PDIA4, PDIA6, PDXP, PDYN, PEA15, PEBP1, PEPD, PFAS, PFDN1, PFDN2, PFDN4, PFDN6, PFN1, PFN2, PGAM1, PGD, PGK1, PGLS, PGLYRP2, PGM1, PGM2, PGM3, PGRMC1, PHB1, PHGDH, PIN4, PIP, PITHD1, PITPNB, PKLR, PKM, PKP1, PLA2G15, PLAT, PLBD2, PLD3, PLEC, PLG, PLOD1, PLOD2, PLRG1, PLTP, PLXDC2, PLXNB2, PNP, PODXL2, POF1B, POSTN, PPA1, PPIA, PPIB, PPIC, PPID, PPM1L, PPME1, PPP1CA, PPP1CB, PPP1CC, PPP1R14B, PPP1R7, PPP2R1A, PPP5C, PPT1, PRCP, PRDX1, PRDX2, PRDX3, PRDX5, PRDX6, PRG4, PRKACA, PRKAR1A, PRKCSH, PRKDC, PRMT1, PRMT5, PRNP, PROS1, PRPF19, PRPF8, PRPS1, PRXL2A, PSAP, PSAT1, PSIP1, PSMA1, PSMA2, PSMA3, PSMA4, PSMA5, PSMA6, PSMA7, PSMB1, PSMB2, PSMB3, PSMB4, PSMB5, PSMB6, PSMC3, PSMC5, PSMD1, PSMD11, PSMD12, PSMD2, PSMD3, PSMD5, PSMD6, PSME1, PSME3, PSPC1, PTBP1, PTBP2, PTGES3, PTGFRN, PTGR1, PTK7, PTMA, PTMS, PTN, PTPA, PTPRD, PTPRF, PTPRG, PTPRK, PTPRS, PTPRZ1, PTX3, PUF60, PXDN, PXYLP1, PYGB, PYGL, PZP, QDPR, QSOX1, RAB10, RAB11B, RAB14, RAB15, RAB2A, RAB7A, RAB8B, RACK1, RAD23A, RAD23B, RALY, RAN, RANBP1, RAP1A, RAP2B, RARS1, RBBP4, RBM25, RBM39, RBM8A, RBMX, RBP1, RBP4, RCC2, RCN1, RCN3, RDX, RECQL, RELN, RGMB, RGN, RHEB, RNASE4, RNASET2, RO60, ROBO1, ROBO2, RPA1, RPA3, RPL10, RPL10A, RPL11, RPL12, RPL13, RPL13A, RPL14, RPL17, RPL18, RPL18A, RPL23, RPL23A, RPL24, RPL27, RPL27A, RPL29, RPL3, RPL30, RPL4, RPL5, RPL6, RPL7, RPLP0, RPLP1, RPLP2, RPN1, RPRD1B, RPS10, RPS11, RPS12, RPS13, RPS14, RPS15, RPS16, RPS17, RPS18, RPS19, RPS2, RPS21, RPS23, RPS25, RPS27A, RPS28, RPS3, RPS3A, RPS4X, RPS5, RPS6, RPS7, RPS8, RPS9, RPSA, RRM1, RTN4R, RTN4RL2, RTRAF, RUFY3, RUVBL1, S100A14, S100A4, S100A9, S100P, SAA1, SAA4, SAE1, SAFB, SARNP, SARS1, SBDS, SCARB2, SCFD1, SCG2, SCG3, SCG5, SCN3B, SCRN1, SCUBE1, SDCBP, SDF4, SDR9C7, SEC11A, SEC23A, SEC24C, SELENBP1, SELENOP, SEMA3A, SEMA3C, SEMA3F, SEMA4C, SEMA6C, SEMA6D, SEMA7A, SEPHS1, SEPTIN11, SEPTIN2, SEPTIN7, SEPTIN9, SERBP1, SERPINA1, SERPINA10, SERPINA11, SERPINA4, SERPINA5, SERPINA7, SERPINB12, SERPINB3, SERPINB4, SERPINB6, SERPINB7, SERPINC1, SERPIND1, SERPINE2, SERPINF1, SERPINF2, SERPING1, SERPINH1, SERPINI1, SET, SEZ6, SEZ6L2, SF1, SF3A1, SF3A3, SF3B1, SF3B2, SF3B3, SFPQ, SFRP1, SFRP2, SH3BGRL, SH3BGRL3, SHBG, SKP1, SLC25A3, SLC44A2, SLITRK1, SLITRK3, SLITRK4, SLITRK6, SMARCA4, SMARCA5, SMOC1, SNRNP200, SNRNP70, SNRPA1, SNRPC, SNRPD1, SNRPD2, SNRPD3, SNRPE, SNRPF, SOD1, SOD2, SORCS1, SORT1, SPARC, SPARCL1, SPOCK1, SPOCK2, SPOCK3, SPRR2A, SPTAN1, SPTBN1, SRI, SRP14, SRP9, SRSF1, SRSF11, SRSF2, SRSF3, SRSF7, SSB, SSR1, SSRP1, ST13, ST6GAL2, ST6GALNAC5, ST8SIA2, STC2, STIP1, STMN1, SULT1E1, SUPT16H, SYNCRIP, SYNE2, TAC1, TAC3, TAGLN2, TAGLN3, TALDO1, TARDBP, TBCA, TBCB, TCP1, TF, TFG, TFRC, TGFBI, TGFBR3, TGM1, TGM3, THBS1, THBS4, THRAP3, THSD7A, THYN1, TIGAR, TIMP1, TIMP2, TINAGL1, TJP1, TKT, TKTL2, TLK2, TLN1, TMED9, TMEM125, TMEM132A, TMEM167A, TMPO, TMSB4X, TNC, TOLLIP, TOP1, TOP2B, TP53I3, TPD52L2, TPI1, TPM3, TPM4, TPP1, TPR, TPST1, TPT1, TRIM28, TRIM33, TSG101, TSN, TSSK4, TTR, TTYH1, TUBA1A, TUBA1C, TUBA4A, TUBB, TUBB1, TUBB2B, TUBB3, TUBB4B, TXN, TXNDC16, TXNDC17, TXNDC5, TXNL1, TXNRD1, U2AF2, UBA1, UBAP2L, UBE2I, UBE2K, UBE2L3, UBE2N, UBE2V1, UBE2V2, UBLCP1, UBQLN1, UCHL1, UFM1, UGDH, UGGT1, UGP2, UNC5D, UQCRC1, USO1, USP14, USP28, USP5, VANGL2, VAPA, VAT1, VAT1L, VCAM1, VCAN, VCL, VCP, VDAC1, VDAC2, VDAC3, VEGFA, VGF, VIM, VNN1, VNN2, VPS28, VPS29, VPS45, VSTM2A, VTA1, VTN, WARS1, WASL, WBP11, WDR1, XPNPEP1, XPO1, XRCC5, XRCC6, XXYLT1, XYLT1, YBX1, YIPF3, YKT6, YWHAB, YWHAE, YWHAG, YWHAH, YWHAQ, YWHAZ, ZNF428
